Paper: PMC8034976
Source: Rummagene, which extracts columns of genes from supplementary tables. Genes are given as human symbols even where the study used another organism, and not in the table's order.

Column: aging-13-202848-s005.xls-RBP_table-Supplementary_Table_4_RNA_binding_proteins_list
Caption: been confirmed to exist in the human genome were extracted from the literature. See **Supplementary Table 4**
Genes (1529): RRP36, NOC3L, PRPF3, ZCCHC3, MRPS34, TRUB1, PARK7, CNOT1, ZFC3H1, ESF1, TNPO3, TYW1, NXT1, MRM2, NAT10, RPLP1, HDLBP, ZC3H7A, MRPL15, TSEN2, TAF9, SNRPB2, CCNT2, WDR83, SMAD5, RPL26L1, HTATSF1, LRRFIP2, ZNF579, CNOT8, OAS1, BRIX1, SLBP, EEF1E1, RBM17, CARS1, POLR2B, EIF1B, ZC3H7B, XPO5, RBMS2, THOC1, OASL, ZCCHC7, DBR1, DIS3, EIF2AK1, LARP4, RPP30, MRPL42, RBM15, TRIM25, MRPS12, DHX38, SECISBP2, INTS3, ZNF239, LUZP4, POLR1G, YBX1, NPM1, FCF1, NONO, RNASE3, SECISBP2L, TSLIG3B, MRPS9, SFPQ, RBM39, CWC22, PRKRA, RCL1, DICER1, CMSS1, PHAX, RPF2, CIRBP, MRPL49, EIF2S3, TDRD6, THUMPD1, SRP9, PABPC1L, SLTM, SF3B5, EXOSC2, IGF2BP2, USP39, IPO11, RAVER1, DDX17, LAS1L, RPL8, KPNB1, EIF2B4, ZNF385A, RRP9, TCERG1, GRWD1, DNMT3B, SMAD2, CDK9, LSM4, UTP15, RNASE13, MRPL44, MTG1, MRM1, RBM41, TSFM, HNRNPUL1, DCP1B, MRPL14, TUT4, AKAP8L, C1D, EIF2AK3, BYSL, RALYL, SUPV3L1, GNL1, TRMT1L, RPP14, UNK, OAS2, INTS8, LARP1, SKIC8, CPEB4, CANX, MKRN2, CELF3, PLD6, RBMX, SNRPD2, TDRD9, METTL2A, BZW2, AGFG1, R3HDM1, EXOSC3, AEN, SAMD4A, GCFC2, RPS27L, CSTF1, THG1L, CPSF3, POLR2J, HNRNPC, RPS26, FTSJ3, GPATCH4, ANKHD1, NSUN4, DAZ4, RBM43, HNRNPA1, SRPK2, POLR2J2, AGO2, U2AF2, SRRM4, MEX3D, XRN2, EEF2K, MRPS10, PTCD3, CNOT3, KHDC1L, LIN28A, HNRNPA2B1, DDX18, PAIP1, RNASE8, YBX3, FBLL1, TRMT2A, RPL22L1, EEF1AKMT2, TSR1, GTF2F1, TNRC6B, RBM26, RPL30, EEF1G, RBM4, CLK2, SARS2, RBFOX3, WDR36, TLR7, ZNHIT6, IFIT5, RPL3, RBMS1, ESS2, RBM33, REPIN1, ZFP36, PRPF38B, TFB2M, SCAF11, RPS6, RPLP0, MRPL40, BCLAF1, DDX3Y, MSI2, MCTS1, HELZ2, UTP23, DROSHA, DEK, AARS1, RNASEH1, TFAM, CHERP, MRPL23, BMS1, DALRD3, SNRNP48, EIF1AD, DHX8, NYNRIN, LARP6, CELF1, LSM12, BOP1, FARSB, RBMX2, RPL27A, KHDRBS2, DDX39B, PARP1, CPSF4L, RPS3, LSM14B, DDX50, POLR2L, CNBP, RPS27, ERI3, HNRNPF, PABPC1L2A, NUP42, SNRPB, RPS19, LUC7L3, PARS2, AFF2, TSLIG3C, SETD7, BAZ2A, DNAJC21, CASC3, GATC, METTL1, IPO8, RNASE1, TST, PNRC2, INTS10, MTIF3, MAZ, IFIT2, APEX1, URM1, ASH1L, SF1, TXNL4A, SNRPC, DAZAP1, ACO1, CNOT2, CPEB3, RPL7, RBMY1F, POLRMT, DDX27, ZC3H12A, UTP6, INTS6L, FAM120B, MRPL30, DDX3X, YTHDC2, RPS18, MRPL55, DHX16, SUZ12, TEP1, EIF4G2, IPO7, SUGP2, DXO, RBM46, MPHOSPH6, TRMT10A, SNRPA, PAPOLG, PQBP1, FAM120C, ASCC1, NOP2, NCBP1, SNUPN, SIDT1, AFF3, MEPCE, NOP16, EIF4A2, CTU1, IFIT1, EDC3, TBL3, DDX1, DRG2, ELAC1, PHRF1, EXOSC4, DAZ3, JAKMIP1, VARS2, KGD4, SNRPE, PSIP1, EIF3K, TRUB2, MRPS23, LIN28B, ALKBH1, MRPL53, BZW1, LENG9, ZNF638, MRPS33, RPL37A, DAZ1, PWP2, PTGES3, PAPOLB, RPL23A, TRIT1, PCBP2, RO60, NSRP1, SRP14, SNRPN, PRIM1, RPS19BP1, GAR1, RNASEL, XPO1, TTF2, NOA1, ZC3H10, SF3B4, PRPF4, RRP8, TLR8, SNRNP25, ELAVL1, RPP25L, TXNL4B, GNL3L, ZCCHC13, RPP38, SRRM2, CCDC86, HEXIM1, STAU1, DIS3L2, RAMAC, PCBP4, NGDN, UPF1, APOBEC4, EIF3H, MRPS28, AUH, RTCB, IFIT3, MRPS18B, MEX3B, PINX1, TRA2A, CSTF2, MRPL57, ERI1, RBM47, MRPL28, SMAD4, ELAVL3, MRPL24, RC3H1, TSEN34, LSM10, CTIF, SCAF1, DDX5, AGO3, EIF2A, NXF2B, DHX9, INTS12, TSEN54, ENDOU, DDX54, MRPL35, SFSWAP, SPATS2, CMTR1, TDRD12, WRAP53, A1CF, EIF2B1, RPL14, UPF3A, NXT2, EIF3B, EIF4E3, ANKRD17, SRP19, AZGP1, PCBP3, BCDIN3D, DGCR8, RAVER2, NOVA1, CAVIN1, MSI1, R3HCC1, RPS8, HNRNPH2, ZC3H15, ATXN1, PRPF38A, DDX47, SNRNP70, XRN1, RSRC1, RBPMS2, GAPDH, NOM1, U2SURP, NOP53, PAIP2B, ZC3H8, NAF1, SCAF8, IGHMBP2, SRSF8, TSLIG3A, RTF1, SF3A2, RBPMS, NANOS1, GTPBP2, SMAD9, PA2G4, ISG20, EEF2, EXOSC6, PRP4K, NIP7, SERBP1, METTL2B, EXOG, ZC3H12B, DDX60L, INTS6, NUCLEOLIN, ZC3HAV1, BAZ2B, FMR1, RRS1, ZFR2, RIOK3, SF3A1, G3BP1, FASTKD2, KHDC1, SUGP1, CPSF4, NKRF, L1TD1, PIWIL2, TDRKH, MARS2, FASTKD5, PPIL3, RPS14, WDR46, MRPL50, AIMP1, SNIP1, POLR2E, RAE1, DARS1, NOL10, RBM42, PATL2, PTBP3, NOL3, GATB, WARS2, LSM5, SART1, RBM8A, LSM14A, NXF1, DHX32, DUS3L, CPEB1, RBM3, CELF4, SIDT2, QRSL1, NOP10, PURB, MRPL2, RNPS1, DDX55, NUDT16L1, HABP4, CPEB2, NOB1, PABPN1, PYM1, AKAP8, RBM24, PARN, SMG9, PTRH1, FYTTD1, OAS3, AFF1, MTIF2, YTHDF1, DND1, XAB2, XPO4, LSM7, CWC15, EIF4E, MTRF1L, SHQ1, YARS1, DHX37, IPO13, PUS3, EBNA1BP2, HNRNPLL, POLR2F, PUSL1, SON, GEMIN4, UBA52, NUTF2, RPL23, RNASE11, PRKDC, YBX2, EIF5A2, RPL27, DDX60, RPL9, MRPL51, MBNL2, POLR2A, PAN2, HARS2, MTO1, ATXN1L, EIF5AL1, GFM2, DARS2, ACIN1, MOV10L1, POP7, SSU72, SF3B3, SARNP, ELAC2, RBM11, RPP21, PTCD2, SPOUT1, ZC3H12C, IPO9, IARS1, METTL25B, YTHDF3, FTSJ1, UTP3, MRPL3, LUC7L2, MRPL47, BOLL, RPL35A, NOL11, FARSA, GTPBP10, LSM2, SF3B2, POLR2K, MTHFSD, SETX, PCF11, TENT2, CPSF2, TLR3, SUPT5H, NOC2L, PABPC1L2B, G3BP2, EXOSC9, PRORP, RC3H2, BRCA1, EIF4E2, FUBP1, DUSP11, ZC3H12D, RPL34, RPL26, RPL12, SPATS2L, IGF2BP3, LUC7L, SAFB, MATR3, NUFIP2, HNRNPK, FXR1, MRPL32, EIF3J, ERAL1, GFM1, TRMT11, SRSF11, DQX1, URB1, DDX4, THOC5, EFTUD2, RBM22, EIF3CL, RBM27, MTREX, TNRC6C, RPS7, EIF3M, TRNT1, MRPL16, EIF4A1, HNRNPH3, RPS17, TYW3, DDX59, TRIM71, GPATCH8, RIOK2, RBM48, ZC3HAV1L, PPRC1, TRMT2B, TRMT112, ESRP2, PDCD7, SMAD1, PUS10, HBS1L, RBMY1A1, ZNF106, SLIRP, MRPL19, ADAT3, TCOF1, MRPS5, SNRPA1, ZNF768, PTBP1, NUP153, CARHSP1, TOP1, RRP15, MEX3A, MRPS17, PPWD1, AKAP17A, POP1, DDX46, EXOSC10, NOL9, ZFR, PDCD4, RIOK1, SND1, MRPL39, GEMIN5, ALKBH8, MTRFR, SRSF7, LARP4B, PRPF8, NOL8, PABPC4L, MRPS16, RPL13A, SMG1, EIF4G3, SMG5, EIF2AK4, RPL18A, SRSF6, MRPS11, RRP7A, NSUN7, ENDOV, RBM12, METTL3, FAU, EIF4B, MKRN1, RPS9, TRA2B, CDC40, ERI2, STRBP, EXOSC8, RBM6, ANGEL2, SMAD7, MRPL41, DDX56, RANBP2, AKAP1, HEATR1, DDX25, SPEN, FAM120A, SUPT6H, ZNF346, SAMD4B, PRPF18, RPLP2, LARP1B, TRMT13, RPL13, ZC3H14, RPUSD1, WDR5, PUS1, MARF1, DIMT1, IREB2, XRCC6, RNH1, UPF3B, ZC3H4, LONP1, NFX1, TDRD3, TARS2, PPIE, MRPL34, ALYREF, RPS5, TIA1, RBM44, SMAD6, CNOT9, RBM5, EIF2S2, NXF3, UTP14C, PPAN, RARS1, RUVBL2, APOBEC3H, TRMT6, NSUN2, DKC1, TFB1M, SNRNP200, PPP1R8, ADAT1, RSL24D1, DHX58, KHSRP, CLK3, PUS7, MRPS6, LRPPRC, TENT4A, PELO, DDX19B, SRSF2, UPF2, SRBD1, PPIH, TDRD1, DIS3L, POLR2D, DDX6, PIWIL1, ZGPAT, SLU7, TYW5, CMTR2, DDX39A, DDX53, DZIP1, MPHOSPH10, RPP40, IMP3, RBM34, MRPS35, NUDT21, BCLAF3, UTP14A, MRPS18A, RPL39, LSM3, DHX30, RBMY1B, RPL22, ENDOG, QTRT2, SYMPK, MRPS26, RP9, FUBP3, ANGEL1, PABPC3, RPL15, FTO, AQR, NSUN6, DAZL, DHX29, EIF4A3, EIF2D, EXOSC1, ZNFX1, CPSF6, PABPC1, TRMT61A, RBMY1E, FUS, PAN3, ISY1, POLR2H, DNMT1, CTU2, MBNL3, CCDC59, TDRD5, SRRM1, ATXN2L, MRPS7, SRSF9, SREK1, SNW1, DHX33, NOC4L, INTS2, DDX19A, PTGES3L-AARSD1, TDRD10, YRDC, SRA1, PIWIL4, RBM28, SF3A3, PLRG1, ZC3H11A, SLC4A1AP, PUM1, EIF4ENIF1, PUF60, RPL10L, TRMT44, THOC6, PIWIL3, TNPO1, HNRNPDL, MRPS31, DHX15, TDRD15, GTF3A, PRPF6, NXF2, MAGOHB, TRIM21, UBAP2L, ABT1, EEF1D, MRPS30, DNAAF6, PTRH2, DUS2, FBL, QKI, ZC3HC1, CAPRIN1, RPS13, C1QBP, RBMXL2, ELAVL2, RPL11, PNN, SNRPF, NOP9, SUB1, POP5, NARS2, CACTIN, PABPN1L, TRMT10C, N4BP1, EZH2, TSNAX, HENMT1, APOBEC1, PURG, CPSF7, PHF5A, POLDIP3, RBM23, CWF19L1, MRPS24, EIF3A, PTRHD1, SNRPD3, TIPARP, IFIH1, RBM14, SWT1, DDX28, MRPL9, MTERF4, RNASE10, EIF4H, RNF17, RPS2, TSR2, ANG, ZCCHC8, RSL1D1, CEBPZ, TUT7, SAMHD1, RBM12B, CLK4, HNRNPU, LARS2, PNPT1, RPL10, MVP, IMP4, TPR, CELF6, BICC1, PRPF39, EIF3I, WBP4, SYF2, THOC2, DDX41, SNRPD1, RPS16, MRPL33, TENT5A, SMG8, ELAVL4, RNASE9, ZCCHC2, HEXIM2, RPS4Y2, DDX43, RPS10, AAR2, RNASE2, TDRD7, PRR3, FASTKD1, EEF1A1, EIF2B3, PNO1, NOP58, QTRT1, WDR3, SRP54, NCBP3, RBM38, CDC5L, DRG1, APOBEC3G, MRPL37, SMG7, HNRNPA0, POLR2G, XPO7, EIF5, NPM3, MRM3, CELF5, ETF1, RPL19, CWF19L2, ENOX2, XPOT, TENT4B, RNPC3, RNASE12, SRSF12, GTPBP3, EIF2B2, KHNYN, DCP1A, NOL12, RPL18, PRPF40A, NR0B1, EIF3E, TRMU, SCAF4, RBMY1J, NHP2, PES1, TRMT10B, EIF3L, TARS3, SRSF1, POLR1E, HINT3, CHTOP, BARD1, SNU13, RRP1B, ARL6IP4, RPS3A, SETD1B, EIF3C, TRMT1, RPS20, YARS2, RPS25, SRSF4, MRPS14, RPP25, MECP2, CRYZ, RPS29, ZNF473, SMN1, EARS2, RRBP1, WARS1, RPS4X, PABPC4, CNP, PARP12, TEFM, GTPBP1, RPS24, RPUSD4, FBXO17, MRPL4, DNAAF2, DCP2, RBM20, ZMAT3, RBBP6, MRPL12, UBAP2, EEFSEC, RPL4, RPS12, C2orf15, LARS1, RTCA, ARHGEF28, HNRNPA1L2, MRPL43, RPL36A, NOL6, UTP11, DYNLL1, TIAL1, SYNCRIP, DDX24, DUS1L, PATL1, PTBP2, REXO2, RBM15B, RNGTT, MRPL20, RPS27A, MRPL45, ZCCHC14, EIF2AK2, PPP1R10, RBM19, UHMK1, GPKOW, PSTK, MOV10, IPO5, MAK16, R3HCC1L, PCBP1, RBMXL3, CSTF2T, ALKBH5, XPO6, SRRM3, GSPT1, RBM7, RNMT, WDR12, DZIP3, PARP4, CSDE1, CD2BP2, PIH1D1, TRNAU1AP, RPL21, THRAP3, EIF6, INTS7, MRPS25, RPSA, CNOT6L, URB2, MRPS21, PRPF40B, ABCE1, SF3B6, TRMT61B, ZCCHC17, ADAT2, RPS15A, SRSF10, ZMAT5, NMD3, HNRNPL, RRP12, AFF4, CNOT11, RPS23, SRFBP1, ADAR, MRPL22, IARS2, RPL28, TRIM56, HNRNPR, RPL3L, NANOS2, DDX42, RAN, ZMAT2, ILF3, NANOS3, CCNT1, UNKL, INTS9, PUM2, TOP3B, RNF113A, RNASEH2B, DUS4L, CNOT7, MRRF, PSMA1, PRPF31, THUMPD2, RPUSD3, MRPL46, AARS2, RPL35, RPL7A, LSG1, KHDRBS3, CWC25, RPS11, SETD1A, DENR, PSPC1, HNRNPUL2, TEX13A, KIN, MRPL1, ATXN2, EIF1AX, MRPS18C, LRRFIP1, SUPT4H1, RTL3, GTPBP4, RPL38, GNL2, STN1, EIF3D, TNPO2, PPIL4, NOLC1, LSM6, EIF2S1, MRPL10, FXR2, GLE1, NSUN5, DAZ2, GEMIN6, PPARGC1B, POLR2J3, TRDMT1, ERN1, PABPC5, PSMA6, SNRPG, YTHDF2, PPARGC1A, PIH1D2, EMG1, FRG1, NUDT16, RNASEK, DNTTIP2, U2AF1, ZRANB2, CPSF1, MAEL, EIF4E1B, UBA1, PDCD11, DCPS, RPUSD2, ZCCHC9, MRPL17, EIF1AY, MTFMT, NAA38, DNAJC17, SSB, CALR, PRDX1, CLASRP, PUS7L, THUMPD3, PURA, MAGOH, MRPL27, HNRNPD, TRPT1, SURF6, RBM25, NCBP2, MRPL13, THOC3, TARBP1, REXO1, RBM10, DDX10, TARDBP, SMNDC1, MRPL48, CELF2, DDX49, INTS11, MRPL21, MRPL38, MRPS2, SRSF3, RPL7L1, RNASET2, RALY, U2AF1L4, GUF1, EIF2B5, MTPAP, NOP56, USB1, RPL36, APOBEC3F, GNL3, RPL32, MRPL36, CWC27, TNRC6A, DDX21, TERT, APTX, EDC4, C11orf68, ZCRB1, NOCT, TARBP2, PRPF19, CDK5RAP1, CALR3, MRPL18, RIDA, ILF2, SF3B1, RBMXL1, ZRSR2, ABCF1, ZC3H3, VARS1, ERN2, NUFIP1, EWSR1, ZNF326, DHX35, ZFP36L2, RPS4Y1, UTP18, MEX3C, EIF5A, RPL6, EIF1, ZNF598, AARSD1, SRSF5, NARS1, UBTF, HNRNPCL1, KAT8, MTRF1, DAP3, RDM1, DDX52, SRRT, EIF4G1, RNASE6, PNLDC1, ZC3H18, SAFB2, PIN4, REXO4, UTP20, TUFM, EXOSC5, RBFOX1, RPL29, BUD13, SNRNP40, KARS1, FASTK, CSTF3, SNRNP27, AGO1, SRP72, CLK1, CARS2, EEF1B2, MRPS22, SMAD3, INTS5, HNRNPAB, NOVA2, EIF2S3B, TAF15, SKIC2, ADAD1, SMG6, SAP18, NSUN3, FASTKD3, SEPSECS, RNF113B, YTHDC1, RPS21, RPL10A, RPF1, ENOX1, CCAR2, ADAD2, HARS1, EXOSC7, CSDC2, AIMP2, RANBP6, SBDS, STAU2, GEMIN7, IFIT1B, GEMIN2, PDE12, RPL24, ZC3H6, CLP1, RPL39L, RPL31, FARS2, ZCCHC24, RPL5, HNRNPH1, MRPL54, CNOT6, DDX20, RPL37, ESRP1, RPL41, TARS1, CCAR1, METTL5, LSM1, POP4, IGF2BP1, DZIP1L, MRPL11, PAPOLA, FASTKD4, MBNL1, PAIP2, NPM2, RBM4B, ZC3H13, CRNKL1, TOE1, PUM3, NCBP2L, HELZ, DDX31, RBMY1D, ZNF622, AGO4, NOL7, TFIP11, SART3, TSEN15, TRMT5, STRAP, MIF4GD, R3HDM2, TSN, RBM18, WDR4, LCMT2, NELFE, LRRC47, RPL36AL, EXO1, RPS15, INTS1, SNRNP35, RUVBL1, FIP1L1, SRP68, TGS1, MKRN3, RNASE4, API5, LSM11, ADARB2, ZFP36L1, EIF5B, MRPL52, DYNC1H1, WDR43, HNRNPM, KRR1, CAPRIN2, LARP7, PTCD1, ADARB1, RBM45, DDX23, RANBP17, RBMS3, USP10, CNOT4, RNASE7, MRPL58, RPS28, CNOT10, GEMIN8, MRPS15, PEG10, INTS4, RIGI, TUT1, EEF1A2, SMN2, NSA2, TSR3, NIFK, TYW2, SRPRA, METTL14, NOP14, RARS2, DHX36, MYEF2, HNRNPA3, RPL17, ISG20L2, DHX34, EED, DCAF13, GRSF1, RNASEH2A, MSL3, DHX40, THOC7, DDX51, KHDRBS1, EPRS1, FDXACB1, GSPT2, EIF3G, MRTO4, RRP1, GPATCH1, MRPS27, POLR2I, RNASEH2C, APOBEC2, RBFOX2, DHX57, IPO4
